Paper: PMC13558654
Source: Rummagene, which extracts columns of genes from supplementary tables. Genes are given as human symbols even where the study used another organism, and not in the table's order.

Column: v1.xml-Table_2-Gene_symbol
Genes (23): MTARC1, FUT4, NRSN2, PROCR, CCDC102A, SLC49A3, CYBA, DDR1, NQO1, PYCARD, BCL9L, FGFR2, HK1, LIME1, PPP1R18, SAMD10, OCA2, ZNF107, TMEM125, B3GNT5, LMTK1, RAB34, ZNF611

Column: 41598_2026_57253_MOESM5_ESM.xlsx-Sheet1-Supplementary_Table_S1_List_of_primers_used_for_the_quantitative_reverse_transcription-PCR_reaction
Genes (9): GAPDH, FUT4, ZNF611, FGFR2, STAT5A, MTARC1, SAMD10, SHC1, B3GNT5

Column: 41598_2026_57253_MOESM6_ESM.xlsx-Sheet1-Unnamed_1
Genes (157): GATM, FERMT3, MVP, CDC25B, ABCC1, SEPHS2, TONSL, NFKBID, SEMA7A, CCNI2, ENO3, TLCD5, NLRP6, ADAMTS10, AMIGO2, FOXM1, CRYAA, MEIS2, CCDC102A, GUCY1B1, NDUFAF6, CMTM8, OXT, PPDPF, ITM2C, CYBA, PISD, FGFR2, PPP6R1, IFNGR2, PER3, SMAD2, NRSN2, TSPO, SCP2, EVA1A, CHD3, TUSC1, LDHB, TAGLN2, LYPD1, SLC20A2, ERICH5, PLTP, CGAS, SPATA18, EHBP1, LMTK1, CAPN1, TCAIM, TXNRD1, RFC1, SNPH, DERL3, ARHGEF2, PAQR9, SEMA3B, OSBPL10, STK40, ZNF763, FBLIM1, ORMDL3, WASF3, ZC2HC1A, MTARC1, TKT, ORC3, BLVRA, CLIC1, CGREF1, LGALS3, SULT1A1, RBM24, TEAD2, B3GNT5, RCAN3, KIAA1143, IL15RA, FBXO5, ZNF532, DDR1, CIDEB, PYCARD, ADRB2, TUBA4A, PPP1R18, MCUB, LTB4R2, BICD1, TIGD2, HELZ, LYL1, CXXC5, UBXN10, BID, PRTFDC1, ZNF35, ZNRF3, LAD1, METTL24, ACSL1, MAMDC4, NFATC4, CKLF, ANXA2, PPM1M, AKAP1, FUT4, FERMT1, SIRPA, P4HTM, TMBIM1, FGF11, DMTN, ABHD18, SPN, MYADM, DDAH2, ZBED3, SLC7A6, FBXL19, FLYWCH2, LRFN4, SHC1, LRP8, RHOC, RTN3, NADK2, ARSG, PKM, ZNF468, TRIM26, KIF15, TMEM220, GPX7, OPLAH, B3GALNT1, PPP2R2D, GGACT, ODF2L, TMEM125, MCM10, TRIB3, HADH, LARP6, NQO1, LY6G5C, SLC6A1, SLC1A5, SEPTIN9, ENO1, ENG, TMEM144, NME1, NAPG, STAT5A, MRAS

Column: 41598_2026_57253_MOESM7_ESM.xlsx-Sheet1-Unnamed_1
Genes (5): B3GNT5, FUT4, SAMD10, ZNF611, FGFR2

Column: 41598_2026_57253_MOESM10_ESM.xlsx-Extracted_TargetID_methylation-Unnamed_1
Genes (7): FGFR2, B3GNT5, SAMD10, MTARC1, SHC1, ZNF611, FUT4

Column: 41598_2026_57253_MOESM12_ESM.xlsx-Probe_group_mean_sd_with_T-Unnamed_2
Genes (166): TAGLN2, DDAH2, LGALS3, NRSN2, NFATC4, SLC7A6, DERL3, TXNRD1, FBLIM1, LRP8, RFC1, PER3, ARHGEF2, PAQR9, PRTFDC1, DMTN, ZNF35, CXXC5, LAD1, ITM2C, SMAD2, IL15RA, GATM, FERMT1, RAB34, FGF11, SULT1A1, MEIS2, CCNI2, FLYWCH2, PPP6R1, FUT4, METTL24, IFNGR2, BID, SEPHS2, EVA1A, NLRP6, HADH, HELZ, ZNF763, ENG, SHC1, MCUB, SLC49A3, LYL1, CGREF1, TLCD5, ERICH5, TONSL, NFKBID, ACSL1, ZC2HC1A, TKT, CAPN1, SEMA3B, PLTP, ZNF532, PKM, ABCC1, TSPO, TEAD2, LRFN4, BCL9L, BICD1, SLC6A1, PPP2R2D, TUBA4A, LDHB, NADK2, B3GALNT1, CKLF, SEMA7A, GPX7, BLVRA, OXT, TMEM220, ABHD18, ZNRF3, TIGD2, LY6G5C, ANXA2, NAPG, STAT5A, MTARC1, CLIC1, ENO3, KIAA1143, ODF2L, OSBPL10, CCDC102A, HK1, SLC20A2, KIF15, FBXL19, STK40, MVP, SIRPA, FGFR2, PROCR, CRYAA, MRAS, SNPH, MYADM, CYBA, LYPD1, LIME1, SPATA18, OPLAH, FBXO5, ENO1, TMEM125, CGAS, AKAP1, UBXN10, DDR1, TMEM144, P4HTM, RHOC, RCAN3, ADAMTS10, FERMT3, GUCY1B1, MAMDC4, B3GNT5, PYCARD, NQO1, ZNF468, CIDEB, LMTK1, TUSC1, RBM24, ZBED3, LTB4R2, TRIB3, SPN, PPM1M, PPDPF, WASF3, ADRB2, SAMD10, AMIGO2, NME1, ORC3, LARP6, TMBIM1, SCP2, CMTM8, FOXM1, SEPTIN9, TRIM26, MCM10, CDC25B, ZNF107, RTN3, ORMDL3, NDUFAF6, ZNF611, EHBP1, CHD3, PPP1R18, ARSG, PISD, GGACT, TCAIM, SLC1A5
